Paper: PMC5627885
Source: Rummagene, which extracts columns of genes from supplementary tables. Genes are given as human symbols even where the study used another organism, and not in the table's order.

Column: ijmm-40-05-1357.nxml--Gene
Caption: BC was calculated for each node and the top 10 genes are listed in **Table IV**  Top 10 genes ranked by BCESR1EP300TP53SMAD3EGFRFN1SRCPRKCADDX5EPOR
Genes (10): SMAD3 TP53 EPOR DDX5 EGFR FN1 SRC PRKCA EP300 ESR1
